Paper: PMC10069868 (part 2 of 6)
Gene lists read by software from the paper's tables and supplementary files (Rummagene). Names were converted to human gene symbols, whatever the organism studied; row order is not kept.

Column: elife-79925-supp5.xlsx-supplementary_file_5e-Unnamed_4
Genes (560): ABI3 ABI3BP ACBD6 ACOT11 ACOX3 ACSS1 ACVR1 ADAM12 ADAM9 ADAMTS14 ADAMTSL4 ADCY9 ADD3 ADGRB2 ADRB2 AGMO AGPAT3 AGPAT4 AKAP17A AKR1B1 AKR7A3 ALG13 ALS2CL ANGPTL1 ANGPTL4 ANKH ANKS3 ANO1 ANXA6 AP1S2 APBB3 AQP1 ARAP1 ARAP2 ARHGAP29 ARHGEF19 ARHGEF28 ARID1B ARL4C ARL6IP5 ARMCX1 ARPIN ARTN ASAP1 ATG9B ATN1 ATP10A ATP13A2 ATP6V0A4 AXL B4GALT1 BARX2 BASP1 BATF3 BAZ2A BCL2L2 BHLHE40 BMP5 BOC BRD2 BTN3A2 C1QL1 C1QTNF5 C2CD2 C2orf92 C5orf15 C9orf50 CA5B CACNB2 CALHM5 CAMK1D CAMK2B CAPG CAPN2 CAVIN1 CBX5 CCDC106 CCDC181 CCDC77 CCDC85C CCDC88C CCNI CCNJL CCP110 CD300A CD82 CDC20 CDCA5 CDK10 CDYL CELSR2 CEP55 CERS1 CHI3L2 CHRAC1 CHST1 CILP2 CITED4 CKAP2L CKS1B CLCF1 CLDN15 CMKLR1 CNRIP1 COL15A1 COL1A1 COL1A2 COL22A1 COL4A1 COL6A1 COL6A3 COL8A2 COMP CPZ CRACDL CRAT CRISPLD2 CROCC CX3CL1 CXXC4 CYFIP2 CYP1B1 CYRIA DAB2 DACT1 DAPP1 DBI DCAF15 DDX11 DEDD DEGS1 DGKI DIP2C DKK3 DLGAP5 DLK1 DNM3 DSG3 DUSP6 ECM1 ECM2 EEF1D EGFR EIF4A2 ELK3 EML6 EMP3 ENOX1 EOGT EPHB2 ERCC3 ERCC6L ERMARD ETV6 EVC2 EXTL1 EZH2 F7 FAAP20 FABP3 FAM161A FAM171A2 FAM180A FAM89B FAT1 FBLN5 FBXO43 FBXO9 FCHSD2 FGD1 FGD5 FGF18 FGF2 FHIP2B FHL2 FIBCD1 FIBIN FLCN FMNL2 FMNL3 FMOD FN1 FOXC2 FOXP1 FRS3 FSCN1 FUT8 FYTTD1 FZD6 FZD7 GALNT18 GAS2L1 GBA2 GDF7 GGN GLI2 GMPR GNG12 GPR68 GPRC5C GRAMD1A GRIN2D GXYLT2 HBEGF HECTD2 HES6 HEXB HIF3A HIVEP2 HLA-E HNRNPH1 HNRNPUL1 HRH1 HTRA1 HYI IDS IER5 IFI16 IGFBP7 IKBIP IKZF4 IL10 IL17RD IL2RG IL4R ILKAP ING1 ING5 INSC IP6K3 IPO9 IQCN IRAK2 IRF2BPL ITGA5 ITGAE ITGB6 JMJD7-PLA2G4B JUN KCNAB3 KCNJ15 KCNMA1 KCNMB1 KCNMB2 KCTD4 KDSR KIF18B KIF19 KIFC3 KLF10 KLF7 KLHL22 KRABD2 LAMA3 LAPTM4A LDHA LDLRAD3 LDLRAD4 LDLRAP1 LEMD2 LETM2 LIMK1 LMCD1 LOXL1 LOXL2 LPAR4 LRCH4 LRIG1 LRP5 LRRC2 LTBP2 LTBP3 LYPD1 LZTR1 MAFF MAFK MAN1C1 MAN2A1 MANBA MAP3K7CL MAP4K2 MAPK7 MAPK8IP1 MCRIP1 ME3 MEDAG MEIS1 MEOX2 MET METTL4 MFAP2 MFAP4 MICAL2 MINDY1 MINDY4 MINK1 MLLT11 MLXIP MMP14 MMP3 MMS19 MPDZ MPHOSPH8 MRAP2 MRI1 MSANTD2 MTA1 MTMR7 MXD3 MYBL1 MYOF NAB2 NALCN NAT14 NCAPG2 NCOR2 NDP NEDD9 NEURL4 NFE2L2 NFIX NGEF NHERF1 NIN NPC2 NPEPL1 NPLOC4 NREP NRP2 NRROS NSD2 NSD3 NT5E NUAK1 NXNL2 OFD1 OSBPL7 P4HA2 P4HA3 P4HTM PARP3 PARP6 PATZ1 PBX1 PCDH10 PCOLCE PDGFA PDGFRB PDZRN3 PFKP PGM2L1 PGPEP1 PHF19 PHF21A PHYHIP PICALM PITPNM3 PIWIL2 PKNOX2 PLA2G6 PLA2R1 PLAT PLB1 PLCG2 PLCXD1 PLD6 PLEKHA1 PLEKHA6 PLEKHF1 PLEKHG3 PLEKHH3 PLP1 PLS3 PNMA8A PNMA8B PODNL1 POLE2 POMT1 POU2F3 PPFIA3 PPM1M PPOX PPP1R9B PPP2R3A PPP2R5A PRDM11 PRG4 PRMT2 PROB1 PRPF40B PRPF8 PRRT2 PRSS23 PRSS53 PSRC1 PTGES PTGIS PTGS1 PTTG1 PXN PXYLP1 RAB23 RAD9A RAI1 RAI14 RALGDS RASA3 RASSF4 RBFOX2 RBMS2 RBSN RCSD1 RDH10 REEP2 REPIN1 RERG RFX8 RHOB RIN1 RIN2 RIPK2 RNF182 RNF19B RNF24 ROM1 RPL39L RPS12 SAT2 SCUBE3 SDC1 SEMA4D SERGEF SERPINA5 SERPINE2 SERPINF1 SERTAD4 SETBP1 SFRP1 SGIP1 SGK1 SH3BP5 SH3D19 SHC1 SHC4 SHF SHISA5 SIAE SIK1 SIPA1L3 SKI SKIL SLC13A4 SLC20A1 SLC29A1 SLC37A2 SLC38A5 SLC5A12 SLC6A6 SLCO3A1 SLCO4A1 SMC3 SMIM3 SNED1 SNUPN SOCS1 SOCS3 SOD3 SPINT2 SPON1 SPRY4 SPSB4 SSC5D STAT6 STK10 STK24 STRBP STX16 STX1A SULF1 SULF2 SYDE1 SYNC TAGLN2 TBC1D22A TBCD TCEA2 TCF4 TCN2 TENM4 TFEB TGFBI TGFBR1 TGIF1 TGM2 THUMPD2 TLE2 TLR2 TLR5 TM4SF1 TMBIM1 TMEM106C TMEM109 TMEM131L TMEM255B TMEM45A TMPO TMUB1 TNFRSF10A TNFRSF10D TNFRSF11B TNS1 TNS3 TP53I13 TPI1 TRA2A TRAF1 TRAF3 TRAF5 TRIM52 TRIM7 TRNP1 TSC22D1 TSPAN1 TSPAN2 TTYH3 TWF2 TXLNB TXNDC15 UCN2 ULK1 VDAC3 VEGFC VPS37D WBP1L WDR54 WDR6 WDR91 WLS WNT5B WWTR1 YJEFN3 ZBTB2 ZCCHC24 ZFPM1 ZMYND8 ZNF169 ZNF185 ZNF22 ZNF286A ZNF32 ZNF335 ZNF365 ZNF385A ZNF438 ZNF443 ZNF486 ZNF585B ZNF709 ZNF827 ZSCAN16

Column: elife-79925-supp2.xlsx-supplemental_file_2a-gene
Caption: each timepoint are shown in Figure 1—figure supplement 3 (all DEGs are provided in **Supplementary file 2a-c**)  Sequencing information for the in vitro chondrogenic time course RNA-seq run.(a) DEG data for hESC-derived (in vitro) chondrocyte samples after 4 weeks of in vitro differentiation. Columns C-H: DESeq2 statistics. Log2FC is calculated as BMP-vs-TGF. Columns I-N: Normalized transcript counts for the indicated gene in the indicated sample. (b) DEG data for hESC-derived (in vitro) chondrocyte samples after 8 weeks of in vitro differentiation. Columns C-H: DESeq2 statistics. Log2FC is calculated as BMP-vs-TGF. Columns I-N: Normalized transcript counts for the indicated gene in the indicated sample. (c) DEG data for hESC-derived (in vitro) chondrocyte samples after 12 weeks of in vitro differentiation. Columns C-H: DESeq2 statistics. Log2FC is calculated as BMP-vs-TGF. Columns I-N: Normalized transcript counts for the indicated gene in the indicated sample. (d) DEG gene-set enrichments in each lineage and time. The (up to) top 30 significantly-enriched gene sets were obtained using sets of genes up-regulated in the indicated tissue and time (e) Differential expression information for differentially expressed at 4 weeks. (f) Differential expression information for differentially expressed at 8 weeks. (g) Differential expression information for differentially expressed at 12 weeks. (h) Allocation of in the TGF lineage which were differentially expressed in one or more timepoints during in vitro differentiation. (i) Allocation of in the BMP lineage which were differentially expressed in one or more timepoint during in vitro differentiation
Genes (754): A2M AADAT ABI3BP ACAN ACSF2 ACSL1 ACSS2 ACTC1 ACTN1 ACTN2 ADAM12 ADAM33 ADAMTS14 ADAMTS6 ADAMTS9 ADAMTSL2 ADCY1 ADCY4 ADK ADORA1 AEBP1 AGTR2 AHNAK2 AKAP6 ALDH1A3 ALDH3B1 ALDH6A1 ALDOC ALPK1 ALPK2 AMIGO1 AMN ANGPT2 ANGPTL4 ANGPTL6 ANKFN1 ANKRD1 ANKRD18A ANKRD6 ANO6 ANXA1 APCDD1L APOD AQP1 ARC ARHGEF26 ART3 ASAH2 ASPHD2 ASPN ATOH8 AVPI1 AZGP1 BAALC BAG2 BAIAP2L2 BAMBI BARD1 BASP1 BCL11A BDH1 BEGAIN BEST1 BGN BMP4 BMP5 BMP6 C11orf16 C17orf67 C1QL4 C1QTNF1 C1QTNF2 C1QTNF5 C1orf116 C1orf54 C2orf72 C4orf46 C5 CA11 CA12 CABLES1 CABP7 CACNA1G CAMK2A CAPS CARHSP1 CASKIN1 CCDC171 CCDC74A CCDC85A CCDC88C CCL2 CCN3 CCN6 CD1D CD200 CD34 CDC42EP4 CDC50B CDH10 CDH11 CDH13 CDH19 CDKN1C CDR2L CEBPD CELSR2 CENPF CERCAM CFAP221 CFAP70 CFB CGREF1 CHAD CHADL CHKA CHPF CHRDL1 CHRDL2 CHST1 CHST6 CHSY3 CILP CILP2 CIT CITED4 CLDN1 CLDN4 CLEC18A CLEC18C CLTCL1 CMKLR1 CMTM5 CNKSR2 CNMD CNTN2 COL12A1 COL13A1 COL14A1 COL15A1 COL1A1 COL1A2 COL22A1 COL24A1 COL26A1 COL3A1 COL4A1 COL4A2 COL5A1 COL5A2 COL6A3 COL8A1 COL8A2 COL9A1 COL9A2 COL9A3 COLEC12 COLGALT2 COMP CORO2B CPED1 CPLX2 CPM CPNE5 CRB2 CREB3L1 CRHBP CRTAC1 CRY1 CSDC2 CSGALNACT1 CSPG5 CTH CTHRC1 CTSK CTXN1 CTXND1 CUBN CXCL1 CXCL2 CYFIP2 CYP26A1 CYP27A1 DAPP1 DCX DDAH1 DGKE DGKG DGKI DHRS3 DIO2 DIP2C DKK3 DNAH5 DNAI4 DNM3 DOC2B DOCK11 DOCK4 DOCK9 DOK1 DOK6 DPT DUSP6 ECM2 EEIG2 EGFL6 EGFR EGR2 EGR3 ELK3 ELN EMB ENHO ENO2 ENPP1 ENPP2 EPHA2 EPYC ERBB3 ERG EVA1A EVA1C EXTL1 EYA1 F10 FABP4 FABP5 FABP7 FAIM2 FAM107A FAM110B FAM117A FAM163B FAM180A FAM43B FAM78B FAM86B2 FAM89A FAP FAT1 FAT2 FAXC FAXDC2 FBLN1 FBLN5 FBLN7 FBN1 FBN2 FBXO2 FGD3 FGF1 FGF18 FGF9 FGFBP2 FGFR1 FGFR2 FGFR3 FGFR4 FHOD1 FHOD3 FIBCD1 FJX1 FLVCR2 FMNL2 FMNL3 FMO5 FMOD FNDC1 FOXA1 FOXA2 FOXA3 FOXO4 FOXP1 FOXS1 FRAS1 FRY FRZB FSTL1 FTH1 FXYD3 FYN FZD10 FZD6 FZD8 FZD9 GAL3ST3 GAL3ST4 GALNT10 GALNT15 GALNT16 GALNT17 GAS2 GAS2L1 GASK1B GBGT1 GBP2 GCG GDF6 GFRA1 GJB5 GLIPR1 GLIPR2 GLIS2 GNAO1 GPC3 GPNMB GPR85 GPSM1 GPX3 GRAMD2A GREM1 GRIK4 GSE1 GSG1L GXYLT2 GYG1 GYG2 GYS1 HABP2 HADH HAPLN1 HAPLN3 HBEGF HES6 HEYL HHAT HHIPL2 HMCN1 HOPX HPCAL4 HS3ST3A1 HS3ST3B1 HSPA2 HSPA6 HTRA1 IGF1 IGFBP3 IGFBP5 IGFBP7 IGSF10 IGSF3 IL11 IL16 IL17B IL1RAP INHBA INPP4B INSC INSYN2A INTU IQGAP2 IQSEC3 IRF2BPL ITGA11 ITGA6 ITGB5 ITGBL1 ITIH3 ITIH6 ITPRIP JAM2 JCAD JMJD1C KCNC1 KCNJ2 KCNK2 KCNMA1 KCNMB1 KCNMB2 KCNN3 KCNQ5 KERA KIAA1671 KIF12 KIF1A KIFC3 KL KLF15 KLHDC7B KLHL13 KRT17 KSR1 LAMB3 LAMC2 LCTL LDHD LEFTY2 LGALS3 LGI4 LGR5 LGR6 LHFPL6 LIF LIPG LIX1 LMCD1 LMO2 LMO3 LONRF1 LOXL1 LOXL2 LPAR3 LPIN1 LRATD1 LRIG1 LRP5 LRRC15 LRRC75B LRRN1 LRRN2 LTBP1 LTBP2 LTBP3 LTBP4 LTC4S LURAP1L LYPD1 LYPD6 MAFK MAOB MAP3K5 MAP7D2 MATN1 MATN2 MATN3 MATN4 MCOLN2 MCUB MDGA2 MEGF10 MEOX1 MEOX2 MEX3B MFAP2 MFAP4 MFAP5 MGST1 MLC1 MMP1 MMP15 MMP17 MMP2 MMP23B MOB3B MPP7 MSC MSLN MSX2 MTMR11 MVD MYBPC1 MYEF2 MYH14 MYOM3 N4BP2L1 NALCN NDP NDRG2 NDST3 NEFH NEURL1B NFATC2 NFIX NFKBID NIBAN1 NINJ2 NIPAL4 NKX3-2 NLGN3 NMT2 NOG NOL4L NOS1 NOX4 NPTXR NPY NRCAM NRP2 NTNG2 NUAK1 NXF3 NXPH3 NXPH4 OBSL1 OCA2 OGN OLFM2 OLFML2B OLFML3 OTOR OVCA2 OXGR1 P4HA3 PAK3 PANX2 PAPLN PAPSS2 PCLO PCOLCE PCOLCE2 PCSK1N PCSK6 PCSK9 PCYT2 PDCD6 PDE4C PDE4DIP PDGFA PDGFC PDK4 PDPN PDZD2 PDZRN3 PENK PFKP PGAM2 PIANP PIK3C2B PITPNM3 PKD1L1 PKIA PKNOX2 PKP1 PLA2G3 PLEKHG5 PLP1 PLPP3 PLXDC1 PLXNA4 PLXNB1 PLXNB3 PMEPA1 PMP2 PNCK PODNL1 POSTN POU2F2 PPP1R13L PPP1R3C PPP2R2C PRG4 PRODH PROK2 PROM1 PRR15 PRSS35 PRX PSD4 PTGES PTGIS PTGS2 PTH1R PTHLH PTX3 PXYLP1 PYGB PYGL QRICH2 R3HDML RAB23 RAB28 RAB30 RAB40B RAI14 RAI2 RANBP3L RAPGEF4 RASL10A RASL11B RBKS RBMS3 RBP2 RBP4 RBPJL RBPMS RCAN1 RCAN2 RCCD1 RELN RGCC RGS16 RGS22 RHOJ RIOX1 RIPK4 RND3 RNF39 ROR2 S100A1 S100A4 S100B S100P SAMD12 SAMHD1 SBK1 SCARA5 SCARF1 SCIN SCNN1A SCUBE1 SCUBE2 SDC1 SELENOP SEMA3C SEMA3F SEMA7A SEPTIN4 SERPINA1 SERPINE1 SERPINF1 SERTAD4 SESN1 SFRP2 SGSM2 SH2D3C SH3RF3 SHANK1 SHBG SHISAL1 SLC25A10 SLC29A1 SLC2A4 SLC35D1 SLC35E4 SLC38A4 SLC38A5 SLC40A1 SLC43A2 SLC5A1 SLC6A6 SLC6A8 SLN SMIM5 SMOC1 SNORC SNTB1 SNX22 SORBS1 SORCS2 SOX11 SOX18 SP7 SPACDR SPATA9 SPHK1 SPMIP5 SPOCK1 SPON1 SPSB4 SPTBN5 SPTLC3 SRL SRPX2 SSC5D ST6GALNAC2 ST6GALNAC5 STAM STARD5 STEAP1B STK26 STK39 SUGCT SULF2 SULT1B1 SULT1E1 SVEP1 SYTL4 TACC2 TACSTD2 TBC1D1 TDRD10 TENM1 TENT5A TESC TESK2 TGFB3 TGFBI TGFBR1 THBS2 THNSL2 THSD7B THY1 TIMP2 TIMP4 TLL1 TLR9 TM4SF1 TMC6 TMCO4 TMEM114 TMEM119 TMEM132A TMEM154 TMEM65 TMEM88 TMPRSS15 TMPRSS5 TNC TNFAIP6 TNFRSF12A TNFRSF21 TNFRSF25 TNMD TNS2 TPBG TPM1 TPM2 TRIL TRIM49D1 TRIM63 TRIM66 TRMT9B TRPV6 TSC22D4 TSEN2 TSPAN12 TSPAN2 TSPYL2 TTLL7 TTYH3 TUBB2A TUBB2B TYRO3 UBA7 UCK2 UCMA UGP2 UNC5C URB1 VASH1 VAT1L VCAN VEGFC VIPR1 WBP1L WDR35 WDR77 WFDC2 WIPF3 WNK2 WNK4 WNT9A WWP2 XRCC1 ZBTB16 ZEB1 ZMYND12 ZNF185 ZNF219 ZNF365 ZNF385B ZNF521 ZSWIM4

Column: elife-79925-supp2.xlsx-supplemental_file_2a-symbol
Genes (782): A2M AADAT ABI3BP ACAN ACSF2 ACSL1 ACSS2 ACTC1 ACTN1 ACTN2 ADAM12 ADAM33 ADAMTS14 ADAMTS6 ADAMTS9 ADAMTSL2 ADCY1 ADCY4 ADK ADORA1 AEBP1 AGTR2 AHNAK2 AKAP6 ALDH1A3 ALDH3B1 ALDH6A1 ALDOC ALPK1 ALPK2 AMIGO1 AMN ANGPT2 ANGPTL4 ANGPTL6 ANKFN1 ANKRD1 ANKRD18A ANKRD6 ANO6 ANXA1 APCDD1L APOD AQP1 ARC ARHGEF26 ART3 ASAH2 ASPHD2 ASPN ATOH8 AVPI1 AZGP1 BAALC BAG2 BAIAP2L2 BAMBI BARD1 BASP1 BCL11A BDH1 BEGAIN BEST1 BGN BMP4 BMP5 BMP6 C11orf16 C17orf67 C1QL4 C1QTNF1 C1QTNF2 C1QTNF5 C1orf116 C1orf54 C2orf72 C4orf46 C5 CA11 CA12 CABLES1 CABP7 CACNA1G CAMK2A CAPS CARHSP1 CASKIN1 CCDC171 CCDC74A CCDC85A CCDC88C CCL2 CCN6 CD1D CD200 CD34 CDC42EP4 CDC50B CDH10 CDH11 CDH13 CDH19 CDKN1C CDR2L CEBPD CELSR2 CENPF CERCAM CFAP221 CFAP70 CFB CGREF1 CHAD CHADL CHKA CHPF CHRDL1 CHRDL2 CHST1 CHST6 CHSY3 CILP CILP2 CIT CITED4 CLDN1 CLDN4 CLEC18A CLEC18C CLTCL1 CMKLR1 CMTM5 CNKSR2 CNMD CNTN2 COL11A2 COL12A1 COL13A1 COL14A1 COL15A1 COL1A1 COL1A2 COL22A1 COL24A1 COL26A1 COL3A1 COL4A1 COL4A2 COL5A1 COL5A2 COL6A3 COL8A1 COL8A2 COL9A1 COL9A2 COL9A3 COLEC12 COLGALT2 COMP CORO2B CPED1 CPLX2 CPM CPNE5 CRB2 CREB3L1 CRHBP CRTAC1 CRY1 CSDC2 CSGALNACT1 CSPG5 CTAGE8 CTH CTHRC1 CTSK CTXN1 CUBN CXCL1 CXCL2 CYFIP2 CYP26A1 CYP27A1 DAPP1 DAXX DCX DDAH1 DDX39B DGKE DGKG DGKI DHRS3 DIO2 DIP2C DKK3 DNAH5 DNAI4 DNM3 DOC2B DOCK11 DOCK4 DOCK9 DOK1 DOK6 DPT DSEL DUSP6 ECM2 EEIG2 EGFL6 EGFR EGR2 EGR3 EHMT2 ELK3 ELN EMB ENHO ENO2 ENPP1 ENPP2 EPHA2 EPYC ERBB3 ERG EVA1A EVA1C EXTL1 EYA1 F10 FABP4 FABP5 FABP7 FAIM2 FAM107A FAM110B FAM117A FAM163B FAM180A FAM43B FAM78B FAM86B2 FAM89A FAP FAT1 FAT2 FAXC FAXDC2 FBLN1 FBLN5 FBLN7 FBN1 FBN2 FBXO2 FGD3 FGF1 FGF18 FGF9 FGFBP2 FGFR1 FGFR2 FGFR3 FGFR4 FHOD1 FHOD3 FIBCD1 FJX1 FLVCR2 FMNL2 FMNL3 FMO5 FMOD FNDC1 FOXA1 FOXA2 FOXA3 FOXO4 FOXP1 FOXS1 FRAS1 FRY FRZB FSTL1 FTH1 FXYD3 FYN FZD10 FZD6 FZD8 FZD9 GAL3ST3 GAL3ST4 GALNT10 GALNT15 GALNT16 GALNT17 GAS2 GAS2L1 GASK1B GBGT1 GBP2 GCG GDF10 GDF6 GFRA1 GJB5 GLIPR1 GLIPR2 GLIS2 GNAO1 GPC3 GPNMB GPR85 GPSM1 GPX3 GRAMD2A GREM1 GRIK4 GSE1 GSG1L GXYLT2 GYG1 GYG2 GYS1 H2AC20 HABP2 HADH HAPLN1 HAPLN3 HBEGF HES6 HEYL HHAT HHIPL2 HLA-A HLA-B HMCN1 HOPX HPCAL4 HS3ST3A1 HS3ST3B1 HSPA1A HSPA2 HSPA6 HTRA1 IER3 IGF1 IGFBP3 IGFBP5 IGFBP7 IGSF10 IGSF3 IL11 IL16 IL17B IL1RAP INHBA INPP4B INSC INSYN2A INTU IQCJ-SCHIP1 IQGAP2 IQSEC3 IRF2BPL ITGA11 ITGA6 ITGB5 ITGBL1 ITIH3 ITIH6 ITPRIP JAM2 JCAD JMJD1C JUP KCNC1 KCNJ2 KCNK2 KCNMA1 KCNMB1 KCNMB2 KCNN3 KCNQ5 KERA KIAA1671 KIF12 KIF1A KIFC3 KL KLF15 KLHDC7B KLHL13 KRT17 KSR1 LAMB3 LAMC2 LCTL LDHD LEFTY2 LGALS3 LGI4 LGR5 LGR6 LHFPL6 LIF LIPG LIX1 LMCD1 LMO2 LMO3 LONRF1 LOXL1 LOXL2 LPAR3 LPIN1 LRATD1 LRIG1 LRP5 LRRC15 LRRC75B LRRN1 LRRN2 LTBP1 LTBP2 LTBP3 LTBP4 LTC4S LURAP1L LYPD1 LYPD6 MAFK MAOB MAP3K5 MAP7D2 MAPK15 MATN1 MATN2 MATN3 MATN4 MCOLN2 MCUB MDGA2 MEGF10 MEOX1 MEOX2 MEX3B MFAP2 MFAP4 MFAP5 MGST1 MLC1 MMP1 MMP15 MMP17 MMP2 MMP23B MOB3B MPP7 MSC MSLN MSX2 MTMR11 MVD MYBPC1 MYEF2 MYH14 MYOM3 N4BP2L1 NALCN NDP NDRG2 NDST3 NEFH NEURL1B NFATC2 NFIX NFKBID NIBAN1 NINJ2 NIPAL4 NKX3-2 NLGN3 NMT2 NOG NOL4L NOS1 NOX4 NPTXR NPY NRCAM NRP2 NTNG2 NUAK1 NXF3 NXPH3 NXPH4 OBSL1 OCA2 OGN OLFM2 OLFML2B OLFML3 OTOR OVCA2 OXGR1 P4HA3 PAK3 PANX2 PAPLN PAPSS2 PCLO PCOLCE PCOLCE2 PCSK1N PCSK6 PCSK9 PCYT2 PDCD6 PDE4C PDE4DIP PDGFA PDGFC PDK4 PDPN PDZD2 PDZRN3 PENK PFKP PGAM2 PIANP PIK3C2B PITPNM3 PKD1L1 PKIA PKNOX2 PKP1 PLA2G3 PLEKHG5 PLP1 PLPP3 PLXDC1 PLXNA4 PLXNB1 PLXNB3 PMEPA1 PMP2 PNCK PODNL1 POLR2J2 POSTN POU2F2 PPP1R13L PPP1R18 PPP1R3C PPP2R2C PPT2 PRG4 PRODH PROK2 PROM1 PRR15 PRRC2A PRSS35 PRX PSD4 PSMB8 PTGES PTGIS PTGS2 PTH1R PTHLH PTX3 PXYLP1 PYGB PYGL QRICH2 R3HDML RAB23 RAB28 RAB30 RAB40B RAI14 RAI2 RANBP3L RAPGEF4 RASL10A RASL11B RASSF5 RBKS RBMS3 RBP2 RBP4 RBPJL RBPMS RCAN1 RCAN2 RCCD1 RELN RFLNB RGCC RGS16 RGS22 RHOJ RING1 RIPK4 RND3 RNF39 ROR2 S100A1 S100A4 S100B S100P SAMD12 SAMHD1 SBK1 SCARA5 SCARF1 SCIN SCNN1A SCUBE1 SCUBE2 SCX SDC1 SELENOP SEMA3C SEMA3F SEMA7A SERPINA1 SERPINE1 SERPINF1 SERTAD4 SESN1 SFRP2 SGSM2 SH2D3C SH3RF3 SHANK1 SHBG SHISAL1 SLC25A10 SLC29A1 SLC2A4 SLC35D1 SLC35E4 SLC38A4 SLC38A5 SLC40A1 SLC43A2 SLC44A4 SLC5A1 SLC6A6 SLC6A8 SLN SMIM5 SMOC1 SNORC SNTB1 SNX22 SORBS1 SORCS2 SOX11 SOX18 SP7 SPACDR SPATA9 SPHK1 SPMIP5 SPOCK1 SPON1 SPSB4 SPTBN5 SPTLC3 SRCIN1 SRL SRPX2 SSC5D ST6GALNAC2 ST6GALNAC5 STAM STARD5 STEAP1B STK26 STK39 SUGCT SULF2 SULT1B1 SULT1E1 SVEP1 SYTL4 TACC2 TACSTD2 TBC1D1 TBC1D3H TDRD10 TENM1 TENT5A TESC TESK2 TGFB3 TGFBI TGFBR1 THBS2 THNSL2 THSD7B THY1 TIMP2 TIMP4 TLL1 TLR9 TM4SF1 TMC6 TMCO4 TMEM114 TMEM119 TMEM130 TMEM132A TMEM154 TMEM236 TMEM65 TMEM88 TMPRSS15 TMPRSS5 TNC TNFAIP6 TNFRSF12A TNFRSF21 TNFRSF25 TNMD TNS2 TPBG TPM1 TPM2 TRIL TRIM27 TRIM49D1 TRIM63 TRIM66 TRMT9B TRPV6 TSC22D4 TSEN2 TSPAN12 TSPAN2 TSPYL2 TTLL7 TTYH3 TUBB2A TUBB2B TXNIP TYRO3 UBA7 UCK2 UCMA UGP2 UNC5C URB1 VASH1 VAT1L VCAN VEGFC VIPR1 WBP1L WDR35 WDR77 WFDC2 WIPF3 WNK2 WNK4 WNT9A WWP2 XRCC1 ZBTB16 ZEB1 ZMYND12 ZNF185 ZNF219 ZNF365 ZNF385B ZNF521 ZNF84 ZSWIM4

Column: elife-79925-supp2.xlsx-supplemental_file_2b-gene
Genes (2061): A2M AADAT ABAT ABCA12 ABCA2 ABCA3 ABCA8 ABCB9 ABHD6 ABHD8 ABI3 ABI3BP ABR ABTB3 ACAN ACAT2 ACE2 ACKR2 ACO1 ACSF2 ACSL1 ACSS2 ACSS3 ACTA2 ACTC1 ACTG2 ACTN1 ADAM12 ADAM17 ADAM23 ADAM9 ADAMTS10 ADAMTS14 ADAMTS15 ADAMTS17 ADAMTS4 ADAMTS6 ADAMTSL2 ADCY4 ADCY5 ADD3 ADGRA2 ADGRD1 ADGRE2 ADGRE5 ADGRG1 ADGRG2 ADGRL1 ADK ADORA1 ADORA2B ADRA2C AEBP1 AEBP2 AFAP1L1 AGPAT3 AGT AGTR2 AHNAK2 AIFM1 AIFM3 AIG1 AIRE AK6 AKAP12 AKAP19 AKAP6 ALCAM ALDH1A3 ALDH1L2 ALDH3A2 ALDH3B1 ALDH4A1 ALDH6A1 ALDOC ALOX5AP ALPK1 ALPK2 ALPK3 ALPL ALX1 AMELX AMIGO1 AMMECR1L ANGPT2 ANGPTL1 ANGPTL5 ANGPTL6 ANGPTL7 ANK1 ANKFN1 ANKLE2 ANKRD44 ANKRD50 ANKRD6 ANKRD65 ANO1 ANO6 ANO8 ANOS1 ANXA1 AOC3 AOX1 AP1AR AP1M2 AP1S2 APBA2 APCDD1 APCDD1L APMAP APOC1 APOD APOE AQP1 ARAP2 ARC ARHGAP24 ARHGAP29 ARHGAP4 ARHGAP44 ARHGEF26 ARHGEF33 ARHGEF35 ARHGEF5 ARHGEF6 ARHGEF9 ARID5B ARL10 ARL5A ARL8A ARLN ARMC2 ARMC3 ARPC1A ARSB ARSI ART3 ARVCF ASAP2 ASCC2 ASGR2 ASIC1 ASPHD2 ASPN ATG2B ATIC ATOH8 ATOX1 ATP1A1 ATP1A2 ATP5PB ATP6V0A4 ATP6V0E2 ATP6V1H ATP8A1 AVPI1 AXL AZGP1 B3GAT3 B3GNT4 B4GALNT3 B4GALT4 BAALC BACE2 BAG2 BAIAP2 BAMBI BASP1 BCAR3 BCAT2 BCHE BCL2 BCL3 BDKRB1 BEGAIN BEST1 BEX1 BEX3 BEX4 BGN BICD1 BICRAL BIN1 BKGD BLM BLOC1S4 BLVRA BLVRB BMAL1 BMAL2 BMF BMP1 BMP4 BMP5 BMPR1A BMPR1B BNC2 BNIP3 BOK BPI BRICD5 BSN BTBD19 BTG1 BZW2 C10orf105 C11orf96 C16orf89 C17orf67 C1QA C1QC C1QL1 C1QL4 C1QTNF1 C1QTNF2 C1QTNF5 C1R C1orf116 C1orf74 C21orf91 C2orf72 C5 C5AR2 C5orf63 C7 CA11 CA12 CA2 CA9 CAB39 CABLES1 CABP7 CABYR CACNA1G CACNA1H CACNA2D4 CACNB1 CADM4 CAMK2A CAMK2G CAMKK1 CAMSAP1 CANT1 CAP2 CAPN14 CAPS CARD9 CARHSP1 CASKIN1 CASP3 CATSPERE CBR1 CBX5 CCBE1 CCDC152 CCDC190 CCDC68 CCDC74A CCDC74B CCDC85A CCDC85C CCDC88C CCDC93 CCDC9B CCL20 CCN3 CCN6 CCND1 CCNE1 CCNG2 CCNJL CD101 CD109 CD163L1 CD1D CD200 CD248 CD2BP2 CD300A CD320 CD34 CD40 CD47 CD70 CD74 CD81 CD83 CDC42EP4 CDC50B CDC5L CDH11 CDH13 CDH19 CDH8 CDHR1 CDHR2 CDK14 CDK18 CDKN1C CDO1 CDR2 CDR2L CEBPA CEBPB CEBPD CEBPG CEL CELSR2 CEMIP2 CEMP1 CEP112 CEP170B CEP63 CEP70 CERCAM CFAP20DC CFAP65 CFAP70 CFB CFH CFL2 CGNL1 CGREF1 CH25H CHAD CHADL CHCHD5 CHD3 CHDH CHI3L1 CHKA CHLSN CHPF CHPT1 CHRDL1 CHRDL2 CHRM2 CHST1 CHST11 CHST3 CHST6 CHST8 CHSY1 CHSY3 CIAO2A CILP CILP2 CITED2 CKB CLCN2 CLDN1 CLDN11 CLDN23 CLDND1 CLGN CLIC5 CLIP2 CLTCL1 CLVS2 CMIP CMKLR1 CMTM3 CMTM5 CMTM7 CMYA5 CNGB1 CNKSR2 CNMD CNN1 CNOT8 CNPY2 CNR1 CNRIP1 CNTN1 CNTN2 CNTN3 CNTNAP1 COL10A1 COL12A1 COL13A1 COL14A1 COL15A1 COL16A1 COL18A1 COL1A1 COL1A2 COL22A1 COL23A1 COL25A1 COL26A1 COL28A1 COL2A1 COL3A1 COL4A1 COL4A2 COL4A6 COL5A1 COL5A2 COL6A1 COL6A2 COL6A3 COL8A1 COL8A2 COL9A2 COL9A3 COLEC12 COLGALT1 COLGALT2 COMP COQ3 CORO1A CORO7-PAM16 COXFA4L2 CP CPE CPED1 CPM CPNE5 CPNE8 CPT1B CPT1C CPZ CR1 CRABP2 CRACD CREB3L1 CREG1 CRHBP CRIP2 CROT CRTAC1 CRTC3 CRY1 CRYBA2 CRYBG1 CRYZ CSDC2 CSF1R CSGALNACT1 CSPG5 CST3 CTH CTHRC1 CTSH CTSK CTSL CTSS CTXND1 CUBN CX3CL1 CXCL1 CXCL13 CXCL14 CXCL16 CXCL2 CYB561 CYBA CYBB CYFIP2 CYP19A1 CYP26A1 CYP27A1 CYP2J2 CYP3A7 CYP51A1 CYRIA CYS1 CYTH1 CYTH2 CYTH3 CYTL1 CYYR1 DAB2 DAB2IP DAPK1 DBNDD1 DBX2 DCHS1 DCN DCXR DDAH1 DDR1 DDT DDX19A DENND11 DEPP1 DEPTOR DERA DGCR6 DGKE DGKG DGKI DHRS3 DHX34 DIAPH2 DIO2 DIP2C DIPK1C DIRAS1 DKK3 DLG1 DLG2 DLG5 DLK1 DLL1 DLX3 DLX4 DLX5 DMAC1 DMXL2 DNAH5 DNAJA4 DNAJB5 DNER DNM3 DOC2B DOCK11 DOCK4 DOCK9 DOK5 DOK6 DPCD DPF1 DPT DPY19L1 DSC2 DSG3 DSTN DSTYK DTX3 DTX4 DUSP18 DUSP23 DUSP26 DUSP4 DUSP5 DUSP6 DYNC1LI2 DYRK2 EBF1 EBF2 EBF4 EBP ECE2 ECM1 ECM2 EDN3 EEF2K EFEMP1 EFHD1 EFNA3 EFNB1 EFNB3 EGFL6 EGFR EGR2 EHBP1 EHBP1L1 EIF5A2 ELK3 ELK4 ELMO1 ELN ELOB ELOVL6 EMB EMC10 EMILIN1 EMILIN2 EML2 EMP2 ENAH ENHO ENKUR ENO1 ENO2 ENO3 ENPP1 ENPP2 ENPP5 EPAS1 EPB41L2 EPDR1 EPHA2 EPHB6 EPS15 EPS8 ERBB3 ERCC1 ERCC2 ERG ERRFI1 ESPN ESPNL ETS2 ETV5 EVA1A EVC2 EXT1 EXT2 F10 F3 FABP4 FABP5 FABP7 FADS3 FAH FAIM2 FAM107A FAM117A FAM163B FAM167A FAM174C FAM180A FAM43B FAM47E-STBD1 FAM86B2 FAM89A FAM89B FAM91A1 FAP FASN FAT1 FAT2 FAT4 FAXC FAXDC2 FBLIM1 FBLN1 FBLN5 FBLN7 FBN2 FBXO17 FBXO2 FCGRT FCHSD2 FCMR FDFT1 FDPS FES FEZF2 FGD1 FGD4 FGD5 FGF1 FGF13 FGF18 FGF9 FGFBP2 FGFR1 FGFR2 FGFR3 FGFR4 FGG FHL2 FHOD3 FIBIN FJX1 FKBP5 FLNB FLRT3 FLT1 FLVCR2 FMNL2 FMNL3 FMO5 FMOD FN1 FNBP1L FNDC1 FNDC5 FNTB FOSL1 FOXA2 FOXA3 FOXF2 FOXL1 FOXN3 FOXO1 FOXO4 FOXO6 FOXP1 FOXP2 FOXP4 FOXS1 FRAS1 FRAT2 FRMD4B FRMD6 FRMD8 FRMPD3 FRZB FST FSTL1 FSTL3 FTH1 FUCA1 FXYD3 FXYD5 FYN FZD10 FZD2 FZD5 FZD6 FZD7 FZD8 FZD9 GAB3 GABBR2 GALNT10 GALNT15 GALNT16 GALNT17 GALNT5 GAS2 GAS2L1 GAS2L3 GAS6 GAS7 GASK1B GATA2 GATB GBGT1 GBP2 GCDH GCG GDF6 GDF7 GFOD1 GFPT2 GFRA1 GGTA1 GJD2 GLB1 GLIPR1 GLIPR2 GLIS2 GLT8D2 GLUL GMDS GMIP GNA13 GNA14 GNAI1 GNAO1 GNB3 GNL1 GNPNAT1 GNPTAB GOLGA8A GOLPH3L GOLT1B GPC1 GPC3 GPCPD1 GPHRA GPR137C GPR161 GPR171 GPR173 GPR176 GPR183 GPR68 GPR87 GPRC5B GPRC5C GPSM1 GPT GPX3 GPX7 GRAMD2A GRAP GRB14 GREM1 GRIA3 GRIK2 GRIK4 GRIK5 GRINA GRIP2 GRPR GRSF1 GSE1 GSG1L GSTO1 GTF2H2C GUCY1B1 GULP1 GUSB GXYLT2 GYG1 GYG2 GZF1 H1-0 H1-2 H2AC13 H2AC6 H2BC12 H2BC5 H3C4 HABP2 HACD4 HADH HAGHL HAPLN1 HAPLN2 HAPLN3 HBEGF HDAC7 HDC HDGFL3 HEATR4 HECTD2 HECW2 HERC1 HES6 HEXB HEY1 HEYL HFE HHAT HHIPL2 HIPK2 HIVEP2 HLA-DQA1 HLCS HLX HMCN1 HMGA1 HMGA2 HMGB3 HMGCLL1 HMGCR HMGCS1 HMGCS2 HMGN3 HMGXB3 HNMT HOGA1 HOMER2 HOPX HOXB13 HOXD1 HP1BP3 HPCAL4 HRC HRH1 HS1BP3 HS3ST1 HS3ST3A1 HS3ST3B1 HSD11B2 HSD17B4 HSD3B7 HSPA1A HSPA6 HSPB7 HTATIP2 HTRA1 HUNK IBSP ICOSLG ID3 ID4 IDH1 IDI1 IDS IER5L IFI27L2 IFI35 IFIH1 IGF1 IGF1R IGFBP1 IGFBP7 IGSF23 IGSF3 IHH IKBKB IL11 IL11RA IL15 IL17B IL17D IL17RB IL1R1 IL1RAP IL1RAPL1 IL21R IL27RA IL33R IMPA2 ING3 INHBA INHBE INO80D INPP4B INPP5A INPPL1 INSC INSR INSYN2A INTS1 INTS3 INTS6L INTU IPO11 IPO7 IQCK IRAG1 IRAK1 IRF4 IRF6 IRX3 IRX5 ISM1 ITGA11 ITGA2 ITGA5 ITGA8 ITGAV ITGB1 ITGB5 ITGB6 ITGBL1 ITIH3 ITPKB ITPKC ITPR1 ITPRIPL2 JADE1 JADE2 JADE3 JAK2 JAKMIP2 JCAD JMJD1C JPH1 KCNA1 KCNA2 KCNA5 KCNB1 KCND3 KCNG1 KCNH2 KCNIP3 KCNJ2 KCNK2 KCNK9 KCNMA1 KCNMB1 KCNMB2 KCNN3 KCNQ5 KCNS3 KDM6B KDM7A KERA KIAA1217 KIAA1671 KIF18A KIF1A KIF3A KIFBP KIFC3 KL KLF12 KLF15 KLF4 KLF5 KLF7 KLF9 KLHDC1 KLHDC7B KLHL13 KLHL14 KLHL29 KLHL3 KLHL4 KNDC1 KPNA5 KPNA7 KRT14 KRT7 KRT8 KSR1 L3MBTL4 LAG3 LAMA1 LAMA3 LAMB3 LAMC1 LAMC2 LARP1B LBH LBP LCAT LCN2 LCTL LDHB LDHD LDLRAD4 LDOC1 LEFTY2 LEKR1 LETM2 LGALS1 LGALS3 LGALS9 LGI4 LGMN LGR5 LGR6 LHFPL2 LHFPL6 LHX9 LIF LIFR LIMCH1 LIMD2 LIMK1 LIMS1 LIPG LLGL1 LMCD1 LMOD1 LOC730098 LONRF1 LONRF2 LOX LOXL1 LOXL2 LPAR3 LPCAT3 LRATD1 LRCH2 LRIG1 LRIG3 LRP11 LRP5 LRRC1 LRRC32 LRRC38 LRRC4C LRRC75B LRRC8A LRRFIP2 LRRK1 LRRN2 LRRN4CL LSMEM1 LSP1 LSR LSS LTBP1 LTBP2 LTBP3 LTBP4 LTBR LTC4S LTK LURAP1L LUZP1 LXN LY6G5B LY6K LYPD1 LYPD6 LYSMD3 LYVE1 M1AP MAFB MAFK MALL MALSU1 MANSC1 MAOA MAOB MAP1LC3C MAP3K2 MAP3K5 MAP3K6 MAP3K7CL MAP4K3 MAP7D2 MAP9 MAPK10 MARCHF3 MARCHF9 MARVELD2 MASP1 MAST2 MATN1 MATN2 MATN3 MATN4 MBNL2 MBOAT1 MBP MCUB MDGA2 MDH1 MECOM MED13 MEF2A MEGF10 MELTF MEOX1 MEOX2 MEPE MERTK MET METRN METTL24 MEX3B MFAP2 MFAP3L MFAP4 MFAP5 MGST1 MGST2 MID1IP1 MIER1 MIIP MKLN1 MKX MLC1 MLKL MLPH MMEL1 MMP1 MMP15 MMP17 MMP2 MMP23B MMP3 MOAP1 MOB3B MORC4 MPP7 MPZL3 MRC2 MRPL44 MRPS6 MRTFA MSANTD2 MSANTD3 MSC MSMO1 MSRB1 MSRB3 MSX2 MT1A MT1E MT1F MT1G MT1H MT1M MTHFR MTMR11 MTMR2 MTTP MTURN MTUS1 MUC5AC MVD MYADM MYBL1 MYBPC1 MYCN MYEF2 MYH14 MYH9 MYL2 MYLK4 MYMK MYO10 MYO1D MYO5A MYO7B MYOCD MYOF MYOM3 MYRIP N4BP2L1 NAAA NAB2 NABP1 NACC1 NALCN NAMPT NARS2 NAT14 NAV2 NBEAL1 NCAM2 NCF2 NCLN NDP NDRG2 NDUFAF3 NDUFAF5 NDUFB3 NECAB3 NEFH NEIL1 NEK7 NELL1 NEO1 NET1 NEURL1 NEURL1B NF2 NFATC2 NFATC4 NFIL3 NFIX NFKB1 NFKB2 NFKBID NGF NHS NIBAN1 NIBAN2 NICN1 NINJ1 NINJ2 NIPA1 NIPAL1 NKX3-2 NLGN3 NOG NOL4L NOS3 NOTCH3 NOTUM NOX4 NPB NPDC1 NPIPA1 NPIPA3 NPIPA8 NPTX2 NPTXR NPW NR2F2 NR4A2 NR4A3 NRCAM NRG1 NRK NRM NRP2 NRTN NRXN3 NSD2 NUAK1 NUCB2 NUDT16 NUDT16L1 NUP188 NXF3 NXPH3 NXPH4 NYAP1 OAF OBSL1 OCA2 OCIAD2 OGN OLFM1 OLFM2 OLFML2A OLFML2B OR51E2 ORAI2 ORM1 OSBPL1A OSBPL3 OSBPL5 OSTN OTOR OTUD4 OTULINL OXCT1 OXGR1 P4HA3 PABPC1L PACSIN3 PAFAH2 PAK3 PALLD PALM PALS2 PAM16 PANX2 PANX3 PAPLN PAPSS2 PARD3 PARVB PASK PATJ PC PCDH18 PCDHGA12 PCDHGB2 PCDHGB6 PCDHGC5 PCK1 PCOLCE PCOLCE2 PCP4L1 PCSK1N PCSK6 PCSK9 PCTP PCYT2 PDCD6 PDE11A PDE3A PDE4B PDE4C PDE4DIP PDE7B PDE8B PDGFA PDGFC PDGFD PDK4 PDLIM1 PDLIM7 PDPN PDS5B PEA15 PEBP1 PEG10 PELI2 PENK PFKFB4 PGAM2 PGAP4 PGK1 PGM2 PGM2L1 PHEX PHF10 PHF19 PHF2 PHLDB1 PHLDB2 PHOSPHO1 PI15 PI16 PIANP PICALM PIGG PIGS PIK3C2B PIK3IP1 PIK3R1 PINLYP PIP4K2A PIP5KL1 PIR PITPNM3 PITX3 PKD1 PKD1L1 PKDCC PKIA PKN3 PKNOX2 PKP1 PLAC9 PLAGL2 PLAT PLBD2 PLCB4 PLCD1 PLCD3 PLCL1 PLD3 PLEK2 PLEKHA1 PLEKHA4 PLEKHF1 PLEKHF2 PLEKHG3 PLEKHG5 PLEKHG6 PLIN2 PLOD1 PLOD2 PLP1 PLP2 PLPP1 PLPP3 PLPPR2 PLPPR3 PLXDC1 PLXNA4 PLXNB1 PLXNB3 PLXND1 PMEPA1 PMP2 PNCK PNMA8A PNP POC1B-GALNT4 PODN PODNL1 PODXL POGK POGLUT3 POLR1G POLR2L POSTN POU2F2 POU6F1 PPA1 PPARG PPDPF PPFIBP1 PPIF PPIP5K2 PPM1E PPM1L PPP1R13L PPP1R3C PPP1R9A PPP1R9B PPP2R2C PPP2R3A PPP2R5B PPP4R4 PPTC7 PRB1 PRB2 PRC1 PRDM11 PRDM2 PRG4 PRKAG2 PRKAR2B PRKCQ PRKDC PRKG2 PRKX PRMT9 PRODH PROK2 PROM1 PROS1 PRPSAP1 PRR13 PRR15 PRR16 PRR5L PRRG3 PRRX1 PRRX2 PSD4 PSIP1 PSMG4 PSORS1C1 PTCH1 PTGER3 PTGFR PTGFRN PTGIR PTGIS PTGR1 PTGS1 PTGS2 PTH1R PTK2B PTMS PTP4A3 PTPDC1 PTPN11 PTPN3 PTPRE PTPRF PTPRU PTX3 PUDP PURG PWWP3B PXDN PXYLP1 PYCR3 PYGB PYGL PZP QDPR QPRT R3HDML RAB11FIP5 RAB15 RAB23 RAB27B RAB35 RAB40B RAI14 RALGAPA1 RAMP1 RAPGEF3 RAPGEF4 RASD1 RASGEF1A RASGRP3 RASL10A RASSF8 RBKS RBM43 RBMS1 RBMS3 RBP4 RBPMS RCAN1 RCAN2 RCCD1 RCL1 RCN3 RDX REC8 REEP6 RELA RELB RELN REPIN1 RETREG1 RFFL RFPL4B RGCC RGL3 RGS5 RHCE RHOBTB3 RHOF RHOJ RHOU RHPN1 RIPK3 RNF141 RNF144A RNF168 RNF185 RNF208 RNF217 RNF39 RNF41 RNPEPL1 ROBO2 ROM1 ROR2 RPA4 RPAP1 RPGR RPS6KA5 RPS6KA6 RRP15 RTKN RTKN2 RTN4RL1 RUMY1 RUMY2 RUNX2 RUNX3 RXRA RYR2 S100A1 S100A13 S100A4 S100B S100P SAA1 SACS SALL1 SAMD11 SAMD14 SAMD4A SAMD9L SAMHD1 SAP30 SAPCD2 SAT1 SATB1 SBSPON SCARA3 SCARA5 SCARF1 SCD SCG5 SCHIP1 SCIN SCN3B SCNN1A SCNN1B SCRG1 SCUBE1 SCUBE2 SDC1 SDC4 SDK1 SELENBP1 SELENOM SELENOP SELENOW SEM1 SEMA3A SEMA3C SEMA3F SEMA4B SEMA4D SEMA4F SEPTIN4 SEPTIN6 SEPTIN8 SEPTIN9 SERPINA1 SERPINA3 SERPINB1 SERPINE1 SERPINF1 SERPING1 SERTAD4 SESN1 SESTD1 SETD1A SFRP2 SFT2D3 SFXN2 SFXN3 SGCA SGCB SGCD SGMS1 SGPL1 SGSM2 SH2B2 SH2D4A SH3BP4 SH3GL3 SH3GLB2 SH3RF3 SHANK1 SHANK2 SHC4 SHISAL1 SHISAL2A SIGLEC5 SIPA1L2 SIPA1L3 SIRT1 SKI SKIL SLC12A6 SLC13A4 SLC13A5 SLC15A1 SLC15A2 SLC16A10 SLC19A2 SLC23A3 SLC24A4 SLC25A1 SLC25A10 SLC25A23 SLC25A24 SLC25A29 SLC25A33 SLC26A11 SLC26A2 SLC26A6 SLC27A2 SLC29A1 SLC2A4 SLC35B2 SLC35D1 SLC35E4 SLC35F2 SLC38A4 SLC38A5 SLC39A11 SLC40A1 SLC41A2 SLC41A3 SLC43A2 SLC44A1 SLC44A2 SLC45A3 SLC46A3 SLC4A3 SLC67A1 SLC6A13 SLC6A6 SLC6A8 SLC6A9 SLC7A1 SLC7A2 SLC7A8 SLC8A1 SLC8A3 SLC9D1 SLCO2B1 SLCO4C1 SLIT2 SLPI SMAD6 SMAD9 SMIM5 SMOC1 SMPD3 SMURF2 SMYD2 SNAI1 SNAP25 SNCAIP SNED1 SNF8 SNN SNORC SNRNP25 SNTA1 SNTB1 SNX1 SNX22 SNX9 SOCS2 SOCS3 SORBS1 SORBS2 SORCS2 SORD SOS1 SOX11 SOX15 SOX18 SOX6 SOX8 SP110 SP7 SPAG1 SPARC SPATA17 SPATA18 SPATA2L SPATS2L SPEG SPHK1 SPIN1 SPINK5 SPOCD1 SPON1 SPON2 SPRING1 SPTBN5 SPTLC2 SPTLC3 SPX SRCAP SREBF1 SRGN SRPX2 SRRM1 SS18L1 SSBP3 SSC5D SSTR5 ST3GAL1 ST3GAL5 ST3GAL6 ST6GAL2 ST6GALNAC2 ST6GALNAC5 STAB1 STAC2 STARD7 STARD9 STBD1 STEAP1B STIM1 STK26 STK39 STMN1 STMN3 STOM STON1 STOX1 STRBP STX1B STXBP2 STXBP3 SUGCT SULF2 SULT1C2 SULT1E1 SULT4A1 SUN1 SUSD1 SV2A SVEP1 SVIL SYNC SYNE2 SYNGR2 SYT13 SYT17 SYT4 SYTL4 TACC2 TACSTD2 TAF10 TAFA5 TALDO1 TAX1BP3 TBC1D1 TBC1D12 TBC1D24 TBCB TBCD TBX15 TBX18 TBX2 TCAF2 TCFL5 TCIRG1 TCN2 TENM1 TENM3 TENT4A TENT5A TES TESC TESK2 TET3 TEX14 TFCP2L1 TFEB TFPI TGFB1 TGFB3 TGFBI TGFBR1 TGM3 THBS2 THBS3 THBS4 THNSL2 THSD7B THY1 TIAM1 TIMP2 TIMP3 TIMP4 TINAGL1 TIPARP TIPE3 TJP1 TKT TKTL1 TLCD1 TLCD4 TLE1 TLN2 TM4SF1 TM6SF1 TMC6 TMCO4 TMED4 TMEM101 TMEM114 TMEM119 TMEM132A TMEM132B TMEM132E TMEM135 TMEM151A TMEM151B TMEM154 TMEM35B TMEM37 TMEM47 TMEM53 TMEM65 TMEM88 TMEM97 TMEM98 TMPRSS15 TMPRSS5 TMSB10 TMSB4X TMX1 TNFAIP1 TNFAIP6 TNFRSF11A TNFRSF12A TNFRSF18 TNFRSF1A TNFRSF21 TNFRSF25 TNFRSF6B TNFSF10 TNIP2 TNMD TNS1 TNS2 TNS3 TOMM40 TOR4A TOX2 TPBG TPM1 TPM2 TRAF3IP2 TRAF4 TRDN TRIL TRIM25 TRIM3 TRIM35 TRIM36 TRIM49D1 TRIM58 TRIM63 TRIM67 TRIM9 TRIOBP TRIP11 TRMT9B TRPA1 TRPC3 TRPS1 TRPV2 TRPV4 TSC22D3 TSC22D4 TSEN2 TSHZ1 TSPAN12 TSPAN13 TSPAN18 TSPAN2 TSPOAP1 TST TTC22 TTLL7 TTYH2 TTYH3 TUBB2A TUBB2B TUSC3 TXLNB TXN TYRO3 TYROBP UBALD1 UBE2D1 UBE2Q2 UBE2QL1 UBE2V2 UCHL1 UCK2 UCMA UCN2 UGCG UGP2 UHRF2 UNC13C UNC5C UPK1B UPP1 UQCR10 URB1 USH1C USO1 USP12 USP54 VANGL2 VASH1 VEGFA VEGFC VIM VIPR1 VOPP1 VPS13A VPS13B VPS37C VSIG10 VSTM2L VSTM4 VWA8 VWC2 WDR12 WDR35 WDR77 WFDC1 WFDC2 WFIKKN2 WHR1 WIPF3 WNK2 WNK4 WNT16 WNT9A WSB2 WSCD1 WSCD2 WWC3 WWTR1 XAGE1B XDH XRCC1 YJEFN3 YWHAQ ZBTB14 ZBTB16 ZBTB46 ZBTB7C ZC3H12C ZCCHC17 ZDHHC2 ZEB1 ZFHX3 ZFYVE16 ZFYVE28 ZIC3 ZIC4 ZKSCAN8 ZMIZ2 ZMYND12 ZNF185 ZNF202 ZNF219 ZNF276 ZNF28 ZNF316 ZNF362 ZNF365 ZNF37A ZNF385B ZNF444 ZNF449 ZNF467 ZNF469 ZNF503 ZNF521 ZNF608 ZNF680 ZNF703 ZNF704 ZNF707 ZNF782 ZNF853 ZNFX1 ZNG1F ZNRF2 ZSWIM4
